Source: Rummagene, which extracts columns of genes from supplementary tables. Genes are given as human symbols even where the study used another organism, and not in the table's order.

Genes (2083): A2M, A4GNT, AACS, AASS, AATF, ABCA12, ABCA3, ABCB7, ABCB8, ABCC10, ABCC4, ABHD18, ABHD4, ABHD5, ABI3BP, ABL1, ABLIM2, ACAD10, ACAN, ACAP3, ACBD3, ACBD4, ACBD5, ACD, ACE2, ACLY, ACO1, ACOT12, ACOT6, ACOT8, ACOX2, ACP6, ACR, ACRV1, ACSBG2, ACSL5, ACSS1, ADAD1, ADAD2, ADAM19, ADAM32, ADAM8, ADAMTS1, ADAMTS12, ADAMTS18, ADAMTS20, ADAMTS5, ADAMTSL2, ADAMTSL4, ADAT1, ADAT2, ADCY10, ADCY5, ADD1, ADGRA2, ADGRB2, ADGRE5, ADGRF1, ADGRF5, ADGRG1, ADGRG3, ADGRG6, ADGRL2, ADHFE1, ADRA1B, ADRA1D, AEBP1, AFAP1L2, AFF1, AFM, AFTPH, AGA, AGBL2, AGBL5, AGFG1, AGMAT, AGPAT3, AGRN, AHI1, AIP, AK9, AKAP1, AKAP12, AKAP13, AKAP6, AKAP7, AKAP9, AKIP1, AKNA, ALAS1, ALAS2, ALDH16A1, ALDH8A1, ALG11, ALKAL1, ALOX5, ALPK2, ALPK3, AMACR, AMER1, AMOT, AMPD3, ANAPC1, ANGPT4, ANK1, ANKEF1, ANKRD10, ANKRD11, ANKRD29, ANKRD35, ANKRD54, ANO2, ANPEP, ANXA10, ANXA3, ANXA7, AOAH, AP1G1, AP4E1, APBA3, APBB1, APBB1IP, APIP, APLF, APOA1, APOA4, APOB, APTX, AQP2, ARAP1, ARAP3, AREG, ARG2, ARHGAP17, ARHGAP20, ARHGAP21, ARHGAP23, ARHGAP30, ARHGAP31, ARHGAP35, ARHGAP36, ARHGAP45, ARHGEF2, ARHGEF28, ARID1B, ARID3C, ARID4B, ARID5A, ARL13B, ARL6IP4, ARMC5, ARMC9, ARMCX2, ARRDC1, ARSB, ARSK, ART4, ASB11, ASB14, ASB16, ASCC2, ASIP, ASPA, ASPH, ASTN1, ASXL1, ASXL3, ATAD2B, ATF4, ATF7IP2, ATG16L2, ATG2A, ATIC, ATM, ATOH7, ATP10B, ATP12A, ATP2A1, ATP2C1, ATP6V0A2, ATP6V1G3, ATP7B, ATPAF1, ATR, ATXN7L2, B3GALT5, B4GALT1, BATF2, BAZ1A, BBS7, BCAR3, BCL2L13, BCL2L14, BCL9L, BCO1, BCO2, BDKRB2, BDP1, BEND4, BFSP1, BHLHE40, BLK, BLM, BLNK, BLTP3A, BLZF1, BMP15, BMP3, BMP5, BMPER, BMS1, BNC1, BNC2, BNIP5, BPI, BPIFA3, BPIFB1, BPIFC, BPTF, BRD7, BRD9, BRICD5, BRS3, BSG, BSN, BST1, BTNL9, BUD13, C10orf71, C11orf52, C12orf57, C14orf39, C19orf38, C19orf44, C1QB, C1orf198, C2CD2L, C4BPA, C5, C5orf22, C5orf34, C6, C6orf163, C6orf58, C9orf152, CA4, CABYR, CACNA1I, CAD, CALB1, CALCOCO1, CALCR, CAMKK1, CAMKV, CAMSAP1, CAMTA2, CAND2, CANT1, CAPG, CAPN1, CAPN10, CAPRIN2, CARD11, CARS1, CASKIN2, CASP2, CASP6, CASP7, CASP8, CASR, CASZ1, CATSPER4, CAVIN4, CBLC, CC2D1A, CC2D2A, CCDC110, CCDC13, CCDC137, CCDC138, CCDC14, CCDC15, CCDC158, CCDC172, CCDC174, CCDC175, CCDC18, CCDC183, CCDC191, CCDC196, CCDC198, CCDC30, CCDC38, CCDC39, CCDC40, CCDC63, CCDC71, CCDC73, CCDC80, CCDC82, CCDC88B, CCDC92, CCHCR1, CCKBR, CCL1, CCL17, CCL22, CCN4, CCN6, CCNDBP1, CCR2, CCR8, CCSAP, CCSER2, CCT8, CD109, CD163, CD164, CD180, CD19, CD200, CD22, CD244, CD3D, CD3E, CD6, CD79B, CD86, CD93, CDC42BPG, CDCA7L, CDH1, CDH17, CDH3, CDH4, CDH5, CDHR2, CDK5RAP2, CDKL3, CDNF, CDON, CEND1, CENPC, CENPH, CENPN, CENPP, CENPU, CEP126, CEP128, CEP131, CEP19, CEP250, CEP290, CEP44, CEP55, CEP57, CEP68, CEP78, CEP85, CER1, CERK, CERS2, CERS5, CFAP157, CFAP20DC, CFAP263, CFAP410, CFAP43, CFAP53, CFAP57, CFAP70, CFAP97, CFI, CGN, CHAF1A, CHGB, CHMP4B, CHRD, CHRNA2, CHRNB3, CHRND, CHRNE, CHRNG, CHST10, CHST8, CHST9, CIITA, CIZ1, CKAP2L, CKMT2, CLCA1, CLEC4E, CLEC4F, CLIP4, CLMN, CLSTN1, CLTA, CLVS1, CMA1, CMBL, CMKLR1, CMKLR2, CNGB1, CNMD, CNOT12, CNTLN, CNTNAP4, COBL, COBLL1, COG1, COG5, COL10A1, COL12A1, COL16A1, COL17A1, COL18A1, COL1A2, COL20A1, COL22A1, COL24A1, COL27A1, COL3A1, COL4A1, COL4A2, COL4A4, COL4A6, COL6A6, COL7A1, COMMD10, COMP, COQ8A, COXFA4L3, CP, CPA1, CPED1, CPN2, CPPED1, CPS1, CPSF1, CPT1B, CPT2, CRACDL, CREB3L3, CREB3L4, CREG1, CRELD1, CRISP1, CRLF3, CRTAM, CRYBG1, CSF1, CSF1R, CSF3R, CSMD2, CSN3, CSPG5, CSRP1, CTC1, CTCFL, CTH, CTNND2, CTRC, CTSW, CTSZ, CUEDC1, CUTA, CUX2, CWF19L2, CX3CL1, CX3CR1, CXCL16, CXCL9, CYB5R4, CYP11A1, CYP1B1, CYP27A1, CYP27B1, CYP2R1, CYP4F22, CYP4V2, CYP7A1, DARS2, DAW1, DBX2, DCAF10, DCAF6, DCBLD1, DCHS1, DCHS2, DCLK3, DCLRE1B, DCP1A, DCSTAMP, DCT, DCTN2, DDAH1, DDI1, DDX21, DDX49, DDX60, DECR2, DEF6, DEF8, DELE1, DENND2A, DENND3, DENND4C, DEPDC7, DERA, DGKQ, DHX29, DHX34, DHX37, DHX57, DIABLO, DISP1, DKKL1, DLG4, DLGAP5, DLK1, DLX4, DMGDH, DMKN, DMP1, DNA2, DNAAF11, DNAAF5, DNAAF9, DNAI3, DNAJB13, DNAJC1, DNAJC12, DNAJC16, DNAJC30, DNAJC5G, DNPEP, DNTTIP2, DOCK2, DOCK8, DOK2, DOK7, DOP1B, DPAGT1, DPH1, DPP4, DRC3, DRC7, DRP2, DSC2, DSC3, DSCC1, DSG2, DSG3, DUS2, DYNLT5, DZIP1, E2F2, ECD, ECE1, ECI1, ECM1, ECM2, ECRG4, ECSIT, EDRF1, EEA1, EEF2K, EEPD1, EFCAB5, EFCAB6, EFHC1, EFNB1, EFS, EGFR, EHBP1, EIF2AK2, EIF2AK3, EIF2AK4, EIF2S2, EIF4G1, EIF5B, ELANE, ELMOD3, ELN, ELOVL4, EME1, EMILIN1, ENDOU, ENG, ENOX1, ENPP1, ENPP3, ENPP7, ENTHD1, ENTPD2, ENTREP1, EPB41L4B, EPB42, EPDR1, EPG5, EPHA1, EPHA5, EPHA8, EPHB4, EPHX1, EPHX2, EPHX3, EPS8L3, ERAP1, ERBB3, ERCC6, ERICH3, ERMP1, ERN2, ERO1A, ESCO1, ESF1, ESPL1, ESYT3, ETFRF1, ETNPPL, ETS2, EVC2, EVPL, EXO1, EXO5, EXTL1, F10, F2R, F2RL1, F2RL2, F2RL3, F5, F8, F9, FAAH, FAAP100, FABP2, FABP6, FAM107B, FAM131C, FAM161A, FAM167B, FAM184B, FAM216A, FAM3B, FANCF, FASTK, FASTKD2, FAT2, FAT4, FBF1, FBXO25, FBXO34, FBXO6, FCRL1, FCSK, FDFT1, FEN1, FERRY3, FGA, FGD3, FGD5, FGD6, FGG, FILIP1, FIRRM, FKBP15, FLYWCH2, FMN1, FMN2, FMNL1, FMO2, FMO3, FNBP4, FNDC1, FNDC3A, FNDC7, FNDC8, FNDC9, FNTA, FOCAD, FOSL1, FOXL1, FOXN4, FOXO1, FOXR1, FOXRED1, FOXRED2, FRAS1, FREM1, FREM2, FRMD8, FRMPD1, FRMPD4, FRS3, FSD2, FSIP1, FSTL4, FTSJ3, FZD7, FZR1, G2E3, G6PC2, GAA, GAB3, GABPB2, GALC, GALNT15, GALNT5, GALNT6, GANC, GAPDHS, GAREM2, GARIN3, GARNL3, GAS2L2, GAS6, GCC1, GCC2, GCH1, GCNT3, GDF10, GDF2, GEMIN5, GEN1, GFM1, GGA1, GGNBP2, GHITM, GIMAP8, GIPR, GJA4, GK5, GKN2, GLI1, GLI2, GLI3, GLMN, GLP2R, GMEB2, GNAL, GNL1, GNPTG, GOLGA1, GOLGA3, GOLGA4, GOLGA5, GOLGB1, GOLIM4, GP6, GPANK1, GPAT2, GPATCH1, GPATCH8, GPC1, GPC5, GPI, GPKOW, GPLD1, GPNMB, GPR137B, GPR142, GPR149, GPR15, GPR151, GPR152, GPR153, GPR155, GPR160, GPR176, GPR183, GPR31, GPR37, GPR39, GPR63, GPRC5A, GPRIN3, GRHPR, GRID2IP, GRIK4, GRIN2C, GRIN3A, GRIP2, GRN, GRTP1, GSTCD, GSX2, GUCY2C, GUCY2D, HABP2, HACD1, HACL2, HADH, HADHA, HAO2, HASPIN, HCK, HCN1, HDAC4, HDAC6, HDC, HDIP1, HEATR3, HEATR5B, HECW1, HEG1, HELB, HEMK1, HEPHL1, HESX1, HEXIM2, HFE, HFM1, HGFAC, HIPK2, HIVEP2, HK3, HKDC1, HMGCL, HNRNPAB, HORMAD1, HOXD12, HPS1, HPS4, HR, HSD11B2, HSD17B13, HSD17B2, HSH2D, HSPG2, HTR1F, HTR2B, HTR2C, HTR3B, HTR5A, HTR6, HTT, HYAL4, IBA57, IBTK, ICAM5, ICE2, IDO1, IFNLR1, IFT27, IFTAP, IGF1R, IGF2R, IGFBP3, IGHMBP2, IGSF1, IGSF10, IGSF21, IGSF23, IGSF3, IGSF6, IGSF8, IGSF9, IKZF1, IKZF3, IL10RA, IL12B, IL17F, IL17RA, IL17RC, IL18, IL18BP, IL1R1, IL20RB, IL22RA1, IL22RA2, IL2RA, IL33R, IL36RN, IL4, IL5, ILDR1, IMMP2L, IMP4, IMPG1, INCENP, INHA, INHBE, INPP4A, INPP4B, INPP5D, INPP5E, INSYN2B, INTS1, INTS8, IP6K3, IQCC, IQCE, IQCN, IQGAP1, IQGAP3, IQSEC3, IRAK3, IRF1, IRF2BP1, IRF3, IRF9, IRX4, ISCA2, ITGB3BP, ITIH1, ITIH4, ITPKB, ITSN2, IWS1, IZUMO3, JAK2, JAML, JCAD, JHY, JMJD4, JMY, KANK1, KANK3, KANSL1L, KANSL3, KAT6A, KATNIP, KAZN, KBTBD12, KCNAB2, KCNG4, KCNH3, KCNK1, KCNK7, KCNN4, KCNV2, KDM7A, KEL, KERA, KIAA0408, KIAA0586, KIAA0753, KIAA1210, KIAA1549, KIAA1614, KIAA1671, KIAA1755, KIF11, KIF13B, KIF16B, KIF18B, KIF19, KIF22, KIF24, KIF2C, KIF3A, KIFBP, KIRREL1, KIZ, KL, KLC3, KLF15, KLHDC4, KLHDC7A, KLHL22, KLHL30, KLHL40, KLHL41, KLK10, KMT2E, KNDC1, KNL1, KRI1, KRT15, KRT19, KRT4, KRT78, KRT80, L1CAM, L3MBTL4, LAD1, LAG3, LALBA, LAMA1, LAMA2, LAMA3, LAMB1, LAMB3, LAMC2, LAMP1, LAMP2, LARS1, LAT2, LATS1, LBR, LCT, LCTL, LDHD, LDLR, LENG1, LGALS3BP, LHFPL7, LIG4, LIMA1, LIMD2, LIPG, LIPH, LIPK, LIPT1, LMF2, LMNTD1, LMO7, LMOD3, LNPEP, LPCAT1, LPIN3, LPO, LRBA, LRIF1, LRP10, LRR1, LRRC18, LRRC19, LRRC24, LRRC25, LRRC3, LRRC34, LRRC40, LRRC47, LRRC56, LRRC63, LRRC66, LRRC8E, LRRC9, LRRCC1, LRRFIP1, LRRFIP2, LRRN4, LRRTM4, LSG1, LTBP1, LTBP2, LTBP3, LTF, LUZP1, LYVE1, M1AP, MAB21L3, MAGEB18, MAGI3, MAL, MAMDC2, MAMDC4, MAML1, MAMSTR, MAN1C1, MANBA, MAOA, MAOB, MAP1A, MAP3K10, MAP6, MAPK8IP2, MAPKAPK3, MAPT, MARCO, MARK1, MAST4, MASTL, MATCAP1, MATK, MATN3, MBD3, MBNL3, MBOAT2, MBOAT4, MCMDC2, MCTP2, MDC1, MDGA1, ME3, MEAK7, MECR, MED13, MEFV, MEGF11, MEGF6, MEI1, MELK, MELTF, MEP1B, METRNL, METTL15, MFAP4, MFSD2A, MFSD6, MFSD8, MGST1, MIDN, MIEF2, MIIP, MINDY1, MIOX, MKI67, MLH3, MMP13, MMP28, MMP8, MOGAT2, MOGS, MON1B, MON2, MORC3, MOXD1, MPG, MPL, MPO, MPP4, MPPE1, MRGPRF, MRM2, MRM3, MRNIP, MRO, MRPL18, MRPL21, MRPL50, MRPS18B, MRPS2, MRPS28, MRPS30, MRPS31, MRPS6, MRPS9, MRTFA, MS4A1, MSH4, MSH6, MSR1, MTCL1, MTERF3, MTFMT, MTFR2, MTHFR, MTIF2, MTMR4, MTNAP1, MTO1, MTRF1, MTSS1, MTTP, MUC13, MUC20, MUCL3, MUL1, MVD, MVK, MYBBP1A, MYBPC1, MYBPC2, MYCBPAP, MYH9, MYL10, MYL3, MYLK2, MYMK, MYO10, MYO15B, MYO16, MYO18A, MYO18B, MYO1H, MYOF, MYOM2, MYOM3, MYT1, MZF1, NAALADL1, NBEAL2, NCAPD2, NCAPG, NCEH1, NCKIPSD, NCOA2, NCOA7, NCOR1, NCR1, NDC1, NDE1, NDUFAF5, NEDD9, NEIL1, NEIL2, NEK1, NEURL2, NEXMIF, NFAM1, NGLY1, NHEJ1, NHERF4, NHLRC3, NHSL1, NIBAN1, NID1, NID2, NIFK, NIN, NINL, NIPA1, NIPAL2, NISCH, NIT1, NKG7, NKPD1, NLRC3, NLRC5, NLRP5, NMI, NMUR1, NNMT, NOC3L, NOD1, NOD2, NOM1, NOSTRIN, NOTCH2, NOTCH4, NOXA1, NOXRED1, NPAS1, NPC1, NPFFR2, NPHP4, NPL, NPR1, NPTX2, NR1D2, NRAP, NRDE2, NRIP1, NRK, NSD2, NSMAF, NT5E, NTHL1, NTN5, NTPCR, NUB1, NUDT14, NUDT5, NUGGC, NUMA1, NUP42, NUP85, NUTM1, OBSL1, OCLN, ODR4, OGDHL, OLFML2A, OPTN, ORAI1, ORC3, ORC5, OSBPL11, OSGIN1, OTOP1, OTUD4, OTUD7B, OTULIN, OVCH2, OVGP1, OXTR, P2RY10, P3H3, PACC1, PADI1, PAFAH2, PAMR1, PAPLN, PAQR5, PARD3B, PARP12, PARP14, PARP2, PARP9, PARPBP, PARVG, PASK, PATJ, PBXIP1, PCARE, PCED1A, PCK1, PCM1, PCNX3, PCOLCE, PCSK7, PCYOX1, PDCD11, PDE3B, PDE8B, PDILT, PDK4, PDLIM4, PDLIM5, PDYN, PEAR1, PECAM1, PEG3, PELP1, PERM1, PEX1, PFAS, PFKL, PGC, PGLYRP2, PHACTR2, PHB2, PHETA2, PHF20L1, PHF3, PHLDB1, PHLDB3, PI16, PICALM, PIGB, PIGG, PIGL, PIGR, PIK3C2B, PIK3C2G, PIK3IP1, PIK3R5, PIK3R6, PIMREG, PIR, PITPNM2, PKD1, PKD2, PKD2L2, PKHD1, PKHD1L1, PKP3, PLA2G10, PLA2G1B, PLA2G3, PLA2G4A, PLA2G4D, PLA2G4F, PLA2G5, PLAC8, PLAU, PLB1, PLCB2, PLCB4, PLCD4, PLEKHA7, PLEKHG2, PLEKHH1, PLEKHH2, PLIN2, PLIN3, PLIN4, PLK4, PLPP1, PLTP, PLVAP, PLXNB2, PLXND1, PM20D1, PMEPA1, PMFBP1, PML, PMP2, PMPCA, PNN, PNPLA1, PNPLA2, PNPLA3, PODNL1, PODXL2, POGLUT2, POGZ, POLD1, POLE, POLH, POLI, POLK, POLN, POLR1A, POLR1G, POLRMT, POMK, POMT1, POP1, POR, PPARGC1B, PPDPF, PPIC, PPIF, PPL, PPP1R13B, PPP1R14D, PPP1R15A, PPP1R15B, PPP1R1B, PPP1R26, PPP1R37, PPP1R3A, PPP4R4, PPRC1, PPT1, PRAM1, PRDM13, PRDM16, PRF1, PRICKLE3, PRKAG3, PRKCQ, PRKCSH, PRKG2, PRMT7, PRMT9, PROCA1, PROCR, PROM1, PROS1, PROSER1, PRR14, PRR14L, PRR19, PRRG2, PRRT3, PRSS16, PRSS53, PRSS55, PRUNE2, PSD3, PSMG2, PTCD3, PTGDR, PTGIS, PTGR1, PTGR3, PTGS1, PTGS2, PTK2, PTPDC1, PTPN13, PTPN22, PTPN23, PTPRC, PTPRJ, PTPRN2, PTPRZ1, PTX3, PUS1, PUS7L, PXMP2, PXYLP1, PYGL, PYGM, QPCT, QRFP, QRICH2, QRSL1, QSOX1, QTRT2, R3HDM2, RAB11FIP3, RAB19, RAB37, RAB3IL1, RABEP2, RABEPK, RABGGTA, RAC1, RAD51AP1, RAD51B, RADX, RAG1, RAG2, RALGAPA2, RANBP2, RASGRP2, RASGRP4, RASSF10, RASSF4, RB1CC1, RBBP8NL, RBFOX3, RBM19, RBM44, RBP2, RBPMS, RCAN1, RCN3, RDH5, RECQL5, REL, RELCH, RERGL, RESF1, RET, RETSAT, REV1, REV3L, RFWD3, RFX1, RFX7, RGS11, RGS12, RGS16, RGS9, RHBDD1, RHNO1, RHOBTB1, RHPN2, RIC3, RIF1, RILP, RIMS4, RIN1, RIN3, RIPK1, RIPOR1, RITA1, RLF, RMND1, RMP64, RNASE6, RNASEL, RNF168, RNF212, RNF217, RNF40, RNF43, RNF6, RNFT1, RNPEPL1, ROBO4, ROS1, RP1L1, RPAP3, RPL18A, RPUSD2, RRP12, RRP1B, RRP7A, RRP8, RSF1, RSPH4A, RSPH6A, RTL9, RTN4, RTTN, RUBCNL, RUFY1, RWDD2B, RXFP1, RYR1, S100PBP, S1PR1, S1PR4, SAAL1, SACK1B, SACK1C, SACK1D, SACK1F, SACK1G, SAG, SAMD11, SAMD7, SAMHD1, SAMSN1, SAP30BP, SARDH, SART1, SAXO5, SBSN, SCAMP3, SCAP, SCARA3, SCARF1, SCFD2, SCN11A, SCN4A, SCN4B, SCN5A, SCNN1A, SCNN1B, SCUBE1, SDC2, SDHA, SDK1, SDR39U1, SDSL, SEC16A, SEC31A, SEL1L3, SELENOO, SELL, SEMA3A, SEMA4A, SEMA4C, SEMA4F, SEMA6A, SEMA7A, SENP6, SEPSECS, SERINC2, SERPINA5, SERPINA6, SERPINB10, SERPINE1, SERPINI2, SETD2, SETD6, SETDB2, SETX, SEZ6L, SFI1, SFSWAP, SFTPB, SFTPD, SGIP1, SGMS1, SGMS2, SGPP1, SGSH, SH2D3C, SH2D4A, SH3GLB2, SH3KBP1, SH3RF2, SH3TC1, SHANK2, SHARPIN, SHBG, SHC4, SHD, SHOC1, SHPRH, SHROOM1, SHROOM2, SHROOM3, SI, SIGLEC1, SIGLEC15, SIPA1L2, SIRT1, SIX6, SKA2, SLAIN2, SLAMF7, SLC10A6, SLC11A1, SLC11A2, SLC12A2, SLC12A3, SLC13A2, SLC13A5, SLC14A1, SLC15A1, SLC15A2, SLC15A4, SLC16A10, SLC16A13, SLC16A9, SLC17A5, SLC18A1, SLC1A1, SLC1A5, SLC1A7, SLC22A16, SLC23A3, SLC24A1, SLC25A20, SLC25A47, SLC26A9, SLC27A1, SLC27A2, SLC27A6, SLC29A2, SLC2A10, SLC2A12, SLC2A6, SLC33A1, SLC35B4, SLC35C1, SLC35F6, SLC36A1, SLC38A1, SLC38A11, SLC38A12, SLC39A4, SLC3A1, SLC3A2, SLC44A2, SLC44A4, SLC46A1, SLC4A1, SLC4A3, SLC51B, SLC5A1, SLC5A10, SLC5A2, SLC5A6, SLC5A7, SLC5A9, SLC6A19, SLC6A3, SLC6A6, SLC75A1, SLC7A2, SLC7A9, SLC8A3, SLC9A3, SLC9C1, SLK, SLX4, SMC6, SMOC2, SMPD3, SMYD4, SNAI3, SNAP23, SNAPC4, SNCAIP, SNRNP48, SNX19, SNX20, SOAT2, SOFU1, SORL1, SOX30, SPACA3, SPAG16, SPARCL1, SPART, SPATA19, SPATA25, SPATA31G1, SPATA4, SPATA6L, SPATC1, SPATS2L, SPHKAP, SPINT1, SPIRE1, SPMIP10, SPMIP6, SPOCD1, SPTA1, SPTB, SPTY2D1, SRRD, SRSF4, SSH3, ST18, ST3GAL1, ST6GALNAC6, STAB2, STAC, STAG3, STAP2, STAR, STARD13, STARD6, STEAP4, STN1, STRA6, STRADA, STUM, STX4, STYXL1, SUCO, SUGP1, SUGP2, SULF2, SUN1, SV2C, SVEP1, SWSAP1, SYBU, SYCN, SYCP1, SYCP2L, SYDE2, SYNGR2, SYNJ2, SYNJ2BP, SYNM, SYNRG, SYTL1, SZT2, TAC1, TACC2, TAF4, TAMALIN, TANC1, TANGO6, TANK, TAP1, TAPBP, TAPBPL, TAT, TBC1D15, TBC1D2, TBC1D30, TBC1D32, TBC1D5, TBC1D9B, TBL2, TBPL2, TBX6, TBXAS1, TCF3, TCHP, TCTA, TCTN3, TDO2, TDP2, TDRD6, TEFM, TEKT5, TENM3, TENM4, TEP1, TEPSIN, TESK1, TET2, TET3, TEX11, TEX14, TEX2, TEX9, TFF2, TFRC, TG, TGFBR2, TGFBR3, TGFBRAP1, TGM3, THBD, THEM4, THEM5, THSD1, THSD4, THSD7A, TIAM2, TICRR, TIE1, TIGAR, TIGIT, TINF2, TJP2, TK2, TLR1, TLR6, TM4SF20, TM4SF4, TMA16, TMC5, TMEM131L, TMEM132A, TMEM171, TMEM177, TMEM201, TMEM207, TMEM220, TMEM25, TMEM255B, TMEM266, TMEM41B, TMEM45B, TMEM71, TMEM79, TMEM82, TMEM8B, TMEM94, TMPRSS11A, TMPRSS11D, TMPRSS2, TMPRSS4, TMPRSS7, TMTC1, TNC, TNFAIP3, TNFRSF11A, TNFRSF11B, TNFRSF1A, TNR, TNRC18, TNS4, TOGARAM1, TOM1L2, TONSL, TOP3A, TOP6BL, TOPAZ1, TOPBP1, TOR1AIP2, TP53, TP53BP1, TPCN1, TPP1, TPX2, TRAF3IP3, TRAFD1, TRANK1, TREML2, TRIM21, TRIM25, TRIM42, TRIM47, TRIM69, TRIP12, TRMT1L, TRMT44, TRPM4, TRPV1, TRPV6, TSC1, TSC2, TSEN2, TSGA10IP, TSHR, TSHZ1, TSLIG3C, TSPAN10, TSPAN32, TSPOAP1, TSR3, TTC22, TTC23, TTC29, TTC3, TTC39A, TTC5, TTC7A, TTC8, TTF1, TTF2, TTLL12, TUBD1, TUBGCP2, TUBGCP3, TUBGCP6, TULP3, TXLNB, TXN2, TXNDC2, UACA, UBAC2, UBE3D, UBXN10, UBXN11, UBXN2A, UBXN6, UCN3, UFSP2, UIMC1, UMODL1, UNC13D, UNC93B1, UPK1A, UPK3B, UQCRC1, UQCRQ, UROC1, USB1, USP11, USP28, USP4, USP42, USP43, USP6NL, UTP15, UTP20, VCAM1, VDR, VEPH1, VIL1, VILL, VIM, VIPR1, VPS13C, VRK3, VSIG10, VSIG10L, VSIG4, VSIR, VTCN1, VTN, VWA7, VWF, WARS1, WASF2, WBP2NL, WDCP, WDFY4, WDR19, WDR25, WDR35, WDR46, WDR81, WDR90, WDR93, WHAMM, WNK1, WNK2, WNK4, WRAP53, WRAP73, WRN, WWC1, XDH, XKR7, XPA, XPC, XRCC3, XRCC4, XRN1, XYLB, YARS2, YBEY, YJU2B, ZAP70, ZAR1L, ZBTB4, ZBTB40, ZBTB47, ZBTB48, ZBTB49, ZC2HC1A, ZC2HC1C, ZC3H12C, ZC3H3, ZC3HAV1, ZCCHC8, ZCWPW1, ZDHHC23, ZFAND1, ZFAT, ZFYVE16, ZFYVE21, ZFYVE26, ZFYVE9, ZG16, ZNF182, ZNF23, ZNF235, ZNF275, ZNF282, ZNF292, ZNF3, ZNF317, ZNF366, ZNF407, ZNF408, ZNF436, ZNF438, ZNF446, ZNF454, ZNF462, ZNF467, ZNF526, ZNF541, ZNF574, ZNF593, ZNF598, ZNF646, ZNF667, ZNF692, ZNF7, ZNF777, ZNF791, ZNF804A, ZNF804B, ZNFX1, ZNHIT6, ZRANB3, ZSCAN25, ZSWIM9
Column: mmc14.xlsx-Table_S13-Unnamed_10

Genes (708): ABCA5, ABCB7, ABCB8, ABCD4, ACOD1, ACSS1, ACTMAP, ADAM19, ADAM32, ADAMTS2, ADAMTS20, AEBP1, AFAP1L1, AFTPH, AGK, AGT, AHI1, AKAP7, ALDH1A3, ALDH3A1, ALG12, ALK, AMTN, ANAPC1, ANGPTL2, ANGPTL7, ANKLE2, ANKRD11, ANPEP, AP1G2, AP4E1, APOBEC2, APRT, ARAF, ARFGEF2, ARHGAP22, ARHGAP31, ARHGAP32, ARHGAP45, ARHGEF17, ARL6IP6, ARRDC2, ART4, ARV1, ASB2, ASS1, ATG12, ATG2A, ATG4B, ATP2A3, ATP2B4, ATXN1, ATXN10, AXIN1, B3GAT1, BAG1, BAG5, BAZ1B, BAZ2A, BCAN, BDP1, BICRAL, BLTP3A, BOC, BORA, BRD1, BRDT, BRINP2, BRWD3, BTD, BUB1, C16orf96, C19orf38, C19orf53, C1QTNF6, C1RL, C1orf116, C1orf141, C1orf94, C22orf23, C5, C9, CABIN1, CACNA1G, CANT1, CAPN5, CARS1, CASP2, CATSPER4, CATSPERD, CBX2, CC2D2A, CCDC125, CCDC127, CCDC146, CCDC15, CCDC18, CCDC69, CCDC83, CD101, CD163, CD248, CD3E, CDC37, CDC42EP2, CDH1, CDH16, CDK15, CDK5RAP2, CELA1, CELSR2, CEMIP2, CENPO, CEP164, CEP250, CEP78, CERKL, CFAP100, CFAP20DC, CFAP221, CFAP43, CFAP45, CHPF2, CHRNE, CIMAP2, CIMIP1, CIMIP2A, CKAP2L, CLDN18, CLPTM1L, CMBL, CNBD2, CNGB1, CNKSR1, CNTLN, COL12A1, COL15A1, COL4A1, COL4A2, COL4A4, COL9A3, COLGALT1, COQ9, CPAP, CPPED1, CPT1B, CPTP, CREB3, CRHR2, CRYBB2, CSAD, CSF3R, CST6, CST8, CTSK, CXCR3, DBF4, DCHS1, DCLK3, DCPS, DDI1, DDX49, DEAF1, DENND6A, DHX16, DHX29, DHX37, DIS3L2, DISP3, DLG5, DMP1, DMRTB1, DNA2, DNAJC1, DNASE1L3, DOP1B, DPP4, DRC1, DRC4, DSG2, DSP, DVL2, DZIP3, E2F2, E2F6, EDA, EEA1, EHBP1, EIF3A, EIF5B, ELANE, ELF3, ELOVL5, EMILIN1, ENDOD1, ENDOG, EPB41L5, EPO, EPS8L1, EPS8L3, ERAP1, ERICH3, ERICH6, ERO1A, ESCO2, ESPL1, ETNPPL, ETV4, EVPL, F2, FAAP100, FAM13C, FAM161A, FAM184A, FAM193A, FAM194C, FAM216A, FAM221B, FAM227B, FANCA, FANCF, FARP1, FAT2, FAT4, FBH1, FBP1, FBXO24, FCHO1, FGF21, FHAD1, FHIP1A, FHOD1, FLT3, FLVCR2, FMNL1, FMNL3, FNBP4, FRAS1, FREM1, FRY, FSCN3, GAL3ST1, GARRE1, GAS6, GASK1B, GCDH, GEMIN4, GLDN, GLE1, GLI2, GLIS3, GNAL, GNAO1, GNB1L, GNL3L, GOLGA3, GOLGA5, GPR161, GPR39, GPR55, GPRC5A, GPRC5C, GPSM3, GRAMD1A, GRIN2A, GRPEL1, GSTO1, GSX2, GTF3C1, H1-8, HAPLN2, HASPIN, HDAC6, HEBP2, HECW1, HERC3, HERPUD1, HGS, HIVEP3, HR, HRH2, HSD17B7, HSPG2, HTATSF1, HTT, IBTK, ICAM5, ICE1, ICE2, IFT74, IGDCC4, IGFBP6, IGSF9, IL12B, IL12RB2, IL17C, IL17F, IL1R1, IL2RA, IL7R, INCENP, INHA, IQCH, ISG20L2, ITGAE, ITGBL1, ITPKC, IWS1, JMJD1C, KATNIP, KCNF1, KCNK5, KCNN1, KCNS1, KCTD19, KDM4B, KEL, KHDRBS2, KIAA1549, KIF17, KIF27, KLHDC4, KLHL29, KMT2C, KMT2E, KNL1, KPTN, KRT4, KYAT1, KYAT3, L1CAM, L3MBTL3, L3MBTL4, LAMA1, LAMA4, LDHD, LEAP2, LGI3, LIMK2, LINGO4, LIPT2, LLGL1, LPIN1, LRBA, LRCH2, LRGUK, LRP1, LRP3, LRR1, LRRC23, LRRC43, LRRC8E, LSM14B, LSS, LTBR, LYSMD4, M1AP, MACROD1, MAGEB18, MAMLD1, MAMSTR, MAP3K9, MAP7, MARK3, MAST4, MASTL, MBOAT1, MCTP2, MDM4, MEAK7, MED13, MEGF6, MEP1A, METTL4, MGARP, MIEN1, MINDY2, MITD1, MLLT1, MMAA, MMP13, MMRN1, MOK, MON1B, MON2, MOSPD2, MPDZ, MRPL49, MRPS18B, MSH2, MTCL1, MTG2, MTRF1L, MVP, MYBBP1A, MYBL2, MYBPC3, MYLK2, MYOCD, MYOF, MYSM1, MYT1, MYT1L, NAALADL1, NAGA, NAPEPLD, NARF, NBAS, NBEAL2, NCAPG, NCKAP5L, NCOA7, NDRG1, NDUFS6, NECTIN2, NEDD1, NEK4, NEK8, NFATC2, NFATC2IP, NGEF, NGFR, NIBAN1, NINL, NLRC3, NLRC5, NME8, NMNAT1, NOAZFP, NOD2, NOSTRIN, NPAT, NPL, NPPA, NRK, NSMCE1, NTRK3, NUDC, NVL, OBSL1, OCLN, ODF2L, OFD1, ORAI2, ORC2, OSGIN1, OTUD7B, P3H2, P4HB, PADI1, PARP2, PASK, PCDHB2, PDE4DIP, PDE9A, PDK4, PEAR1, PELP1, PENK, PFN2, PHACTR4, PHF3, PI4KA, PIP5K1A, PIPOX, PITPNM2, PITRM1, PIWIL2, PJA1, PKD1, PLA2G4D, PLB1, PLCD4, PLIN1, PLOD2, PNLIP, POLA2, POLN, POLRMT, PPIP5K2, PPRC1, PRDX4, PRELP, PROC, PROCA1, PROSER2, PRPF6, PRRC1, PSD3, PSEN1, PTGER4, PTGS1, PTPN22, PTPRF, PTPRJ, PUM3, PWWP3B, QTMAN, R3HCC1, RAB3GAP2, RABL6, RADX, RAG1, RALGAPA2, RANBP2, RBCK1, RBM15, RECK, RECQL5, RESF1, RFTN1, RGS1, RIC8A, RIN3, RIPK1, RIPOR3, RMND1, RNF17, RNF212B, RNH1, RP1L1, RRBP1, RSPH6A, RTN1, RYR1, S100A14, S100A9, SACK1G, SALL3, SCN10A, SCYL1, SEC16A, SEMA3G, SEMA4A, SEMA5B, SETD1B, SETDB2, SETX, SEZ6L, SFTPD, SGCA, SH2D3C, SHCBP1L, SIGLEC1, SIRAL1, SIRT6, SLC10A3, SLC11A1, SLC13A2, SLC13A3, SLC24A1, SLC25A35, SLC25A40, SLC25A47, SLC26A7, SLC37A4, SLC39A1, SLC43A2, SLC44A5, SLC5A8, SLC6A14, SLC6A3, SLC8A3, SLC9C1, SLC9D1, SLCO3A1, SLF1, SMARCA4, SMC1B, SMC6, SMG1, SMUG1, SNAPC4, SNRK, SNX25, SPAG17, SPATC1L, SPICE1, SPTBN2, SPTY2D1, STAB2, STARD3, STARD8, STEAP4, STIL, STRA8, STRN, STXBP5, SVOPL, SYN1, SYT16, SYTL5, SZT2, TAF10, TAF3, TBC1D1, TBC1D17, TBC1D32, TBC1D8, TBP, TENM1, TERF2IP, TET2, TEX11, TFRC, TGDS, TGFBR3, THBS4, TIFAB, TJP2, TMED8, TMEM132A, TMEM138, TMEM144, TMEM154, TMEM192, TMEM212, TMEM245, TMEM63C, TMEM79, TMEM82, TNC, TNFRSF1A, TNFSF14, TNN, TNRC18, TNS1, TOP2A, TOPAZ1, TP53I13, TPX2, TRANK1, TRAPPC9, TRIM42, TRPM6, TRPV4, TRPV6, TSC1, TSC2, TSHZ1, TSHZ3, TSPAN1, TSSK6, TTC1, TTC23, TTC29, TTC38, TUBB1, TUBGCP2, TULP1, TUT7, TXNDC2, TYK2, UBA1, UBE2J2, UBE4B, UBR7, UBXN1, UCMA, ULK3, UMODL1, UNG, UPK3A, URGCP, USF3, USP11, USP14, USP24, USP43, VARS2, VEGFD, VILL, VIPR2, VRK2, VWCE, WAS, WASHC4, WDFY4, WDHD1, WDR19, WHAMM, WHR1, WIPF2, XKR6, XPC, XRCC2, XYLT1, YBEY, YJU2B, YTHDF1, ZBTB40, ZC3H4, ZC3H6, ZC3H7A, ZCCHC7, ZFAND4, ZFYVE16, ZNF205, ZNF236, ZNF275, ZNF335, ZNF407, ZNF483, ZNF516, ZNF526, ZNF7, ZNF750, ZNFX1
Column: mmc14.xlsx-Table_S13-Unnamed_15; mmc14.xlsx-Table_S13-Unnamed_16

Genes (15): CDH23, COL4A3, DIAPH1, GJB2, GJB6, HOMER2, LHFPL5, LOXHD1, OTOA, OTOF, PJVK, SLC17A8, SLC26A5, SLC52A3, TMIE
Column: mmc3.xlsx-Table_S2-Table_S2_Convergent_sites_in_hearing-related_genes_between_different_branches_across_27_mammals_Related_to_Figure_1; mmc3.xlsx-Table_S2-Unnamed_1
Caption: 11,041 nonhearing genes between dolphin (branch I) and the LCAB (branch III) (Tables S1, **S2**)  Table S2. Convergent sites in hearing-related genes between different branches across 27 mammals, related to Figure 1

Genes (11): CDH23, CLIC5, COL11A1, GRXCR2, MYO15A, MYO1A, OTOA, OTOG, SRRM4, TECTA, TSPEAR
Column: mmc3.xlsx-Table_S2-Unnamed_40; mmc3.xlsx-Table_S2-Unnamed_41

Genes (9): CDH23, DIAPH1, LRP2, OTOA, OTOF, OTOG, P2RX2, SLC52A3, SRRM4
Column: mmc3.xlsx-Table_S2-Unnamed_70; mmc3.xlsx-Table_S2-Unnamed_71

Genes (6): CHRNA9, LRP2, MYO3B, MYO6, TMC1, UCN
Column: mmc15.xlsx-Table_S14-Table_S14_The_relaxed_hearing-related_genes_on_the_branch_of_the_LCAP_Related_to_Figure_1; mmc15.xlsx-Table_S14-Unnamed_1
Caption: along the branch of the LCAP and identified six genes under the relaxed selection (**Table S14**)  Table S14. The relaxed hearing-related genes on the branch of the LCAP, related to Figure 1

Genes (354): ABCA12, ABCC10, ABCC4, ABCF3, ACAN, ACAP3, ACER3, ACP5, ACSF3, ACSL5, ACSS3, ADAMTS1, ADCK5, ADGRG3, ADGRL4, AFF1, AFTPH, AKAP13, AKNA, ALAS1, ALPK3, AOPEP, AP5Z1, ARHGAP45, ARHGDIG, ARHGEF17, ARHGEF37, ARID5A, ARMCX2, ARSG, ASCC1, ASTN1, ATF7IP, ATG2B, ATP13A3, ATP8A2, AXDND1, B3GAT1, BAIAP3, BCAR3, BCO1, BFSP1, BIRC3, BLM, BLTP2, BNC2, BRD7, C1RL, C2CD3, CALCOCO1, CAPN5, CASP8, CCDC14, CCDC158, CCDC184, CCDC81, CCDC88B, CCSER2, CCT2, CD180, CDC25B, CDCP2, CDH1, CEP135, CEP162, CFAP70, CFLAR, CFTR, CHAT, CHCHD7, CHST8, CHST9, CLDN12, CLDN14, CLDN20, COL12A1, COL1A2, COL20A1, COL7A1, COL9A3, CPVL, CPZ, CREBRF, CSF3R, CUBN, CUL7, CUL9, CWC27, CYREN, DAGLB, DCAF12, DCBLD2, DCST1, DDX60, DENND3, DHCR7, DHX37, DIDO1, DISP1, DLL4, DNAH8, DNAJC13, DNAL1, DNASE1, DOK2, DPAGT1, DPP6, DRC4, DSP, EARS2, ECSIT, EDN2, EEF2K, EFNB3, EIF4EBP1, ELF4, ELOVL7, ELP5, ENPP3, ERO1B, ESAM, ESYT1, FAM131B, FAM13B, FAT2, FCRLA, FGF5, FMN1, FOSB, FOXK1, FSD2, GAB2, GAB3, GCDH, GJC1, GLRA2, GNG4, GOLGA3, GP6, GPAT2, GPR17, GPR31, GPRC5D, GPRIN1, GRIA2, HABP2, HACD4, HDAC4, HIPK4, HIVEP2, HSD11B2, HSD17B7, HSPBP1, HTR3B, IFT25, IGSF10, INTS1, ITPR2, KAT6A, KCNV2, KIAA0586, KIF22, KLHL40, KMT2C, KPNA7, KRT15, KRT4, KY, L1CAM, LAMA3, LAMC3, LAP3, LBP, LBR, LCAT, LIFR, LIG4, LRRC8E, LTBP2, LTBR, LTO1, LUM, LYPD3, LYST, MAJIN, MAMDC4, MATN3, MBOAT2, MCPH1, MCTP2, MED12, MEP1A, MERTK, MIGA1, MME, MMP13, MMP25, MRM2, MSH2, MYBPC1, MYCBP2, MYH11, MYH9, MYO15B, MYO19, MYT1, NANOS3, NCAPH, NDUFS5, NEDD4, NINL, NIPAL2, NMUR2, NNMT, NOC2L, NOSTRIN, NOXO1, NPHS2, NQO2, NUMA1, OBSL1, OCA2, OFD1, PADI1, PAPPA2, PARP12, PDE1A, PDE4DIP, PDXK, PDZRN4, PGAP2, PHF20L1, PIGR, PIK3C2B, PIK3R6, PITPNB, PIWIL4, PKD2, PKHD1L1, PLEKHB1, PLEKHG6, PLIN1, PNLIP, POLI, POMT1, POU2AF2, PPARGC1B, PPM1H, PPP1R17, PPP1R27, PPP1R3A, PROM2, PROSER1, PRR14L, PRRC2C, PRSS53, PRUNE2, PTBP1, PTK2B, QRICH2, RAD9A, RBKS, RBMX2, RECQL, RIBC2, RIMBP2, RIPOR3, RPGRIP1, RPUSD4, RTN3, RYR1, S1PR4, SAMD11, SCN11A, SCNN1B, SEC16A, SEC24B, SEC31B, SECISBP2, SEMA7A, SENP2, SERPINA7, SFT2D2, SGIP1, SH3BP4, SHC1, SLC25A12, SLC36A2, SLC37A2, SLC38A1, SLC39A8, SLC3A1, SLC40A1, SLC68A1, SLC7A5, SLC9A1, SLC9A2, SMYD5, SNCAIP, SNX29, SPICE1, SRI, SSUH2, ST14, STARD13, STEAP3, STYXL2, SUN2, SVEP1, SYP, TBATA, TDRD6, TG, TIMP4, TLR1, TLR4, TLR6, TMBIM1, TMEM51, TMEM63C, TMEM71, TMPRSS11E, TNRC18, TOM1, TP53BP1, TP63, TRAPPC8, TRH, TRIM36, TRIM42, TRPV1, TSC2, TSHZ3, TSPAN8, TTC29, UBAC1, UEVLD, UNC5B, UNC5CL, USP42, VAV1, VIT, VWA5B2, WARS2, WDR54, WDR91, WDSUB1, WIPF1, XXYLT1, YAE1, ZBTB10, ZFYVE16, ZNF496, ZPBP
Column: mmc8.xlsx-Table_S7-Table_S7_Convergent_sites_in_nonhearing_genes_between_different_branches_across_27_mammals_the_maximum_parsimony_method_Related_to_Figure_1
Caption: branches across 27 mammals based on the maximum parsimony method, related to Figure 1, **Table S7. Convergent sites in nonhearing genes between different branches across 27 mammals the maximum parsimony method, related to Figure 1**  Table S7. Convergent sites in nonhearing genes between different branches across 27 mammals the maximum parsimony method, related to Figure 1

Genes (353): ABCA12, ABCC10, ABCC4, ABCF3, ACAN, ACAP3, ACER3, ACP5, ACSF3, ACSL5, ACSS3, ADAMTS1, ADCK5, ADGRG3, ADGRL4, AFF1, AFTPH, AKAP13, AKNA, ALAS1, ALPK3, AOPEP, AP5Z1, ARHGAP45, ARHGDIG, ARHGEF17, ARHGEF37, ARID5A, ARMCX2, ARSG, ASCC1, ASTN1, ATF7IP, ATG2B, ATP13A3, ATP8A2, AXDND1, B3GAT1, BAIAP3, BCAR3, BCO1, BFSP1, BIRC3, BLM, BLTP2, BNC2, BRD7, C1RL, C2CD3, CALCOCO1, CAPN5, CASP8, CCDC14, CCDC158, CCDC184, CCDC81, CCDC88B, CCSER2, CCT2, CD180, CDC25B, CDCP2, CDH1, CEP135, CEP162, CFAP70, CFLAR, CFTR, CHAT, CHCHD7, CHST8, CHST9, CLDN12, CLDN14, CLDN20, COL12A1, COL1A2, COL20A1, COL7A1, COL9A3, CPVL, CPZ, CREBRF, CSF3R, CUBN, CUL7, CUL9, CWC27, CYREN, DAGLB, DCAF12, DCBLD2, DCST1, DDX60, DENND3, DHCR7, DHX37, DIDO1, DISP1, DLL4, DNAH8, DNAJC13, DNAL1, DNASE1, DOK2, DPAGT1, DPP6, DRC4, DSP, EARS2, ECSIT, EDN2, EEF2K, EFNB3, EIF4EBP1, ELF4, ELOVL7, ELP5, ENPP3, ERO1B, ESAM, ESYT1, FAM131B, FAM13B, FAT2, FCRLA, FGF5, FMN1, FOSB, FOXK1, FSD2, GAB2, GAB3, GCDH, GJC1, GLRA2, GNG4, GOLGA3, GP6, GPAT2, GPR17, GPR31, GPRC5D, GPRIN1, GRIA2, HABP2, HACD4, HDAC4, HIPK4, HIVEP2, HSD11B2, HSD17B7, HSPBP1, HTR3B, IFT25, IGSF10, INTS1, ITPR2, KAT6A, KCNV2, KIAA0586, KIF22, KLHL40, KMT2C, KPNA7, KRT15, KRT4, KY, L1CAM, LAMA3, LAMC3, LAP3, LBP, LBR, LCAT, LIFR, LIG4, LRRC8E, LTBP2, LTBR, LTO1, LUM, LYPD3, LYST, MAJIN, MAMDC4, MATN3, MBOAT2, MCPH1, MCTP2, MED12, MEP1A, MERTK, MIGA1, MME, MMP13, MMP25, MRM2, MSH2, MYBPC1, MYCBP2, MYH11, MYH9, MYO15B, MYO19, MYT1, NANOS3, NCAPH, NDUFS5, NEDD4, NINL, NIPAL2, NMUR2, NNMT, NOC2L, NOSTRIN, NOXO1, NPHS2, NQO2, NUMA1, OBSL1, OCA2, OFD1, PADI1, PAPPA2, PARP12, PDE1A, PDE4DIP, PDXK, PDZRN4, PGAP2, PHF20L1, PIGR, PIK3C2B, PIK3R6, PITPNB, PIWIL4, PKD2, PKHD1L1, PLEKHB1, PLEKHG6, PLIN1, PNLIP, POLI, POMT1, POU2AF2, PPARGC1B, PPM1H, PPP1R17, PPP1R27, PPP1R3A, PROM2, PROSER1, PRR14L, PRRC2C, PRSS53, PRUNE2, PTBP1, PTK2B, QRICH2, RAD9A, RBKS, RBMX2, RECQL, RIBC2, RIMBP2, RIPOR3, RPGRIP1, RPUSD4, RTN3, RYR1, S1PR4, SAMD11, SCN11A, SCNN1B, SEC16A, SEC24B, SEC31B, SECISBP2, SEMA7A, SENP2, SERPINA7, SFT2D2, SGIP1, SH3BP4, SHC1, SLC25A12, SLC36A2, SLC37A2, SLC38A1, SLC39A8, SLC3A1, SLC40A1, SLC68A1, SLC7A5, SLC9A1, SLC9A2, SMYD5, SNCAIP, SNX29, SPICE1, SRI, SSUH2, ST14, STARD13, STEAP3, SUN2, SVEP1, SYP, TBATA, TDRD6, TG, TIMP4, TLR1, TLR4, TLR6, TMBIM1, TMEM51, TMEM63C, TMEM71, TMPRSS11E, TNRC18, TOM1, TP53BP1, TP63, TRAPPC8, TRH, TRIM36, TRIM42, TRPV1, TSC2, TSHZ3, TSPAN8, TTC29, UBAC1, UEVLD, UNC5B, UNC5CL, USP42, VAV1, VIT, VWA5B2, WARS2, WDR54, WDR91, WDSUB1, WIPF1, XXYLT1, YAE1, ZBTB10, ZFYVE16, ZNF496, ZPBP
Column: mmc8.xlsx-Table_S7-Unnamed_1

Paper: PMC8980745 (part 32 of 35)
